Paper: PMC8045905
Gene lists read by software from the paper's tables and supplementary files (Rummagene). Names were converted to human gene symbols, whatever the organism studied; row order is not kept.

Column: CAC2-41-354-s001.docx-3-Gene_name
Caption: from Shanghai Ninth People's hospital, n = 306; Supplementary Materials and Methods; Supplementary Table **S1**  Supporting Information  Click here for additional data file
Genes (9): CAT GAPDH GPX3 HMOX1 NOS1 NQO1 NQO2 SOD1 SOD3
